Paper: PMC7131892 (part 170 of 222)
Gene lists read by software from the paper's tables and supplementary files (Rummagene). Names were converted to human gene symbols, whatever the organism studied; row order is not kept.

Column: NIHMS1554664-supplement-Sup_DataSet_4.xlsx-GO_ALS_AB-Unnamed_245
Genes (13): CDT1, COL15A1, HEYL, LEF1, MMUT, MTOR, PODN, PPA1, PRKCD, RGS14, RNF181, SETMAR, ZC3H12A

Column: NIHMS1554664-supplement-Sup_DataSet_4.xlsx-GO_ALS_AB-Unnamed_246
Genes (13): ASCL1, COL28A1, HEYL, MIS12, MST1R, NLRP6, NMD3, NPM1, OPA1, RARS2, SDR16C5, TMEM129, UVSSA

Column: NIHMS1554664-supplement-Sup_DataSet_4.xlsx-GO_ALS_AB-Unnamed_247
Genes (13): BGLAP, DDB1, FEM1B, FOXN4, HAND2, HMGB2, MDH2, MISO1, MRPS23, SNUPN, SPINK1, TADA3, ZNF277

Column: NIHMS1554664-supplement-Sup_DataSet_4.xlsx-GO_ALS_AB-Unnamed_248
Genes (13): ADHFE1, CASP3, CDK1, INS, MAJIN, MRPS11, PDX1, PPM1E, RICTOR, SMC5, TLR3, TRIM56, ZNF274

Column: NIHMS1554664-supplement-Sup_DataSet_4.xlsx-GO_ALS_AB-Unnamed_249
Genes (13): CALR3, CREBRF, CTDSP2, H3-4, IL3, KAT5, MRPS16, MRPS28, PRMT6, SHH, SIX2, SMARCC2, UBE2E3

Column: NIHMS1554664-supplement-Sup_DataSet_4.xlsx-GO_ALS_AB-Unnamed_250
Genes (12): AKAP13, IL22RA2, JDP2, LACTB2, MAP3K3, MED30, SEPTIN2, SFN, SHMT2, SYK, TADA2B, UBE2E1

Column: NIHMS1554664-supplement-Sup_DataSet_4.xlsx-GO_ALS_AB-Unnamed_251
Genes (12): AK3, BAHD1, CHMP6, FEN1, GPER1, IL31RA, KRTAP4-8, LONRF2, NGRN, PKIA, RELA, TAF3

Column: NIHMS1554664-supplement-Sup_DataSet_4.xlsx-GO_ALS_AB-Unnamed_252
Genes (12): AUH, GJB2, HDAC3, KRT25, LRRTM4, MSL2, NCOA2, NSMCE1, PRDX3, RNF139, RPS17, SYK

Column: NIHMS1554664-supplement-Sup_DataSet_4.xlsx-GO_ALS_AB-Unnamed_253
Genes (12): AVPR1A, BTRC, JUN, KRTAP4-9, LIPT2, MELK, MRRF, RPL35A, SIN3A, SMN1, SPSB1, USP3

Column: NIHMS1554664-supplement-Sup_DataSet_4.xlsx-GO_ALS_AB-Unnamed_254
Genes (12): BUB1, CNOT10, FBXL14, GBA1, MALT1, NKX3-1, NUP62, PDSS1, POLG, PRKCB, RET, RUVBL1

Column: NIHMS1554664-supplement-Sup_DataSet_4.xlsx-GO_ALS_AB-Unnamed_255
Genes (12): AGFG1, CENPX, DEFB114, GLUD1, KRTAP4-7, MALT1, MRPL54, PHB1, SGF29, TERF2IP, TICRR, WEE1

Column: NIHMS1554664-supplement-Sup_DataSet_4.xlsx-GO_ALS_AB-Unnamed_256
Genes (11): BCAS3, CDK1, EIF3C, GREM1, JUP, MIF, MTG1, NFATC2IP, OR51E2, TAF7, ZNF738

Column: NIHMS1554664-supplement-Sup_DataSet_4.xlsx-GO_ALS_AB-Unnamed_257
Genes (12): BGLAP, GATA6, GLYAT, GPRC5B, HECTD4, NUDCD2, PER1, PIWIL3, RBM4, SMAD3, SUMO4, TRIM68

Column: NIHMS1554664-supplement-Sup_DataSet_4.xlsx-GO_ALS_AB-Unnamed_258
Genes (12): ABRA, DMAP1, DYDC1, EIF4ENIF1, IGF2, KMT2D, MYADM, NOD2, PELP1, PRKDC, RNF213, RPS3

Column: NIHMS1554664-supplement-Sup_DataSet_4.xlsx-GO_ALS_AB-Unnamed_259
Genes (11): ABCA3, AXL, BRF1, LEP, MRPL49, PELI3, PKHD1, RHEBL1, RNF212, SOCS4, TP53

Column: NIHMS1554664-supplement-Sup_DataSet_4.xlsx-GO_ALS_AB-Unnamed_260
Genes (11): BEND3, CD300A, CTNNB1, DLAT, ESCO2, MSL2, NFKBID, PAK2, RSRC1, TARS3, ZNF750

Column: NIHMS1554664-supplement-Sup_DataSet_4.xlsx-GO_ALS_AB-Unnamed_261
Genes (11): BANF1, CBX4, DDIT4, KCTD13, ME3, MLST8, MRPL40, NPM1, SUZ12, TRAPPC12, TRAPPC9

Column: NIHMS1554664-supplement-Sup_DataSet_4.xlsx-GO_ALS_AB-Unnamed_262
Genes (11): CAV3, CTNNB1, FBXW8, KCTD6, MTBP, NUBPL, RPS23, SFN, SMAD4, STAT3, TAF7

Column: NIHMS1554664-supplement-Sup_DataSet_4.xlsx-GO_ALS_AB-Unnamed_263
Genes (11): ACAD8, BRD4, CEBPB, CX3CR1, DMAP1, IL12A, KIRREL1, NANOS1, PER1, PTAFR, RAG2

Column: NIHMS1554664-supplement-Sup_DataSet_4.xlsx-GO_ALS_AB-Unnamed_264
Genes (11): GATA2, GLB1, GRM5, LRRC19, MMAA, NACA, PPP1CA, PRDM15, RRS1, TRAF6, WNT10B

Column: NIHMS1554664-supplement-Sup_DataSet_4.xlsx-GO_ALS_AB-Unnamed_265
Genes (11): CALR, DAPK1, DUSP8, EHMT1, FOS, GUF1, MAP2K1, RERE, TNKS, UBB, UBE2O

Column: NIHMS1554664-supplement-Sup_DataSet_4.xlsx-GO_ALS_AB-Unnamed_266
Genes (11): AKAP13, ATP5F1A, FOS, GEMIN4, KLHL38, MRPL21, NABP1, ROR2, SETD2, SETDB1, SOCS3

Column: NIHMS1554664-supplement-Sup_DataSet_4.xlsx-GO_ALS_AB-Unnamed_267
Genes (11): AFAP1L2, ANAPC2, FLRT2, FSHR, GATAD2B, GLRX5, HCLS1, LIG4, PDK1, PLA2G1B, RPL12

Column: NIHMS1554664-supplement-Sup_DataSet_4.xlsx-GO_ALS_AB-Unnamed_268
Genes (11): GP1BA, IL13, MEIS1, NADK2, NPM1, PKHD1, RNF152, RPL23A, RUVBL2, TRH, ZWILCH

Column: NIHMS1554664-supplement-Sup_DataSet_4.xlsx-GO_ALS_AB-Unnamed_269
Genes (11): DHX36, DLX1, EFNA1, EP400, MTOR, PAQR8, SDHAF4, SETD2, SOCS1, TRIM72, TRIM8

Column: NIHMS1554664-supplement-Sup_DataSet_4.xlsx-GO_ALS_AB-Unnamed_270
Genes (11): ATR, MRPL39, NEUROD2, PLAC8, PRKAG1, PRKN, PTK2, SELENOT, SETD3, TADA3, UBE2N

Column: NIHMS1554664-supplement-Sup_DataSet_4.xlsx-GO_ALS_AB-Unnamed_271
Genes (11): ACSS1, BCL2, DCTN2, KMT5A, MRPL38, NRG4, PRNP, RNF186, SETD7, SMYD3, SNRPE

Column: NIHMS1554664-supplement-Sup_DataSet_4.xlsx-GO_ALS_AB-Unnamed_272
Genes (11): AGXT, CKAP5, EGFR, KLHDC7A, KPNA2, MALT1, NR2F2, OXA1L, RACK1, TPST1, VPS33B

Column: NIHMS1554664-supplement-Sup_DataSet_4.xlsx-GO_ALS_AB-Unnamed_273
Genes (11): AIDA, CDCA5, CENPS, CYP7B1, GAS6, KLHL28, MRPL53, MYD88, PDGFD, SUMO3, SUPV3L1

Column: NIHMS1554664-supplement-Sup_DataSet_4.xlsx-GO_ALS_AB-Unnamed_274
Genes (11): ATXN2, ERCC4, INSR, KAT5, NELFA, NF2, PRDM14, PTTG1IP, RELA, RPUSD3, SHARPIN

Column: NIHMS1554664-supplement-Sup_DataSet_4.xlsx-GO_ALS_AB-Unnamed_275
Genes (11): C1QL4, COMMD1, CTC1, MRPL17, MX2, NOTCH1, RELA, SMYD3, SOCS5, TRIM71, ZNRF2

Column: NIHMS1554664-supplement-Sup_DataSet_4.xlsx-GO_ALS_AB-Unnamed_276
Genes (11): AURKB, ESRRA, MUC1, NDUFS2, PRKD1, PRNP, RNF135, RPS29, RTN4RL2, TRIB1, ZEB1

Column: NIHMS1554664-supplement-Sup_DataSet_4.xlsx-GO_ALS_AB-Unnamed_277
Genes (11): CCAR2, CHP1, JUP, MORF4L1, MRPL23, NPAS4, PARP14, POLR3A, RCC2, RNF41, XPOT

Column: NIHMS1554664-supplement-Sup_DataSet_4.xlsx-GO_ALS_AB-Unnamed_278
Genes (11): ASB18, CPEB1, MAP3K11, MRPL10, NR1D2, SETD4, SPRY4, STING1, TLR6, VAX1, ZSCAN4

Column: NIHMS1554664-supplement-Sup_DataSet_4.xlsx-GO_ALS_AB-Unnamed_279
Genes (11): ABRA, ALDH4A1, CSPG4, DRD1, MED16, RPL17-C18orf32, SEMA4D, SKA2, SSRP1, TET3, UBA7

Column: NIHMS1554664-supplement-Sup_DataSet_4.xlsx-GO_ALS_AB-Unnamed_280
Genes (11): CHEK2, CMKLR1, KPNA7, MCRS1, MTA2, PRKAR1B, STAT5B, THEM4, UBA52, UBE2E2, UCP3

Column: NIHMS1554664-supplement-Sup_DataSet_4.xlsx-GO_ALS_AB-Unnamed_281
Genes (11): BRMS1, DHFR, FBXL6, FLAD1, FOSL1, HMGA2, LRRK2, NPAP1, SS18L1, SUMO2, TNK1

Column: NIHMS1554664-supplement-Sup_DataSet_4.xlsx-GO_ALS_AB-Unnamed_282
Genes (11): FOXO1, FZD4, INCA1, KNTC1, LEP, MSL1, NR2F1, PPP1CC, RPL41, SHC1, TTC3

Column: NIHMS1554664-supplement-Sup_DataSet_4.xlsx-GO_ALS_AB-Unnamed_283
Genes (11): BDH1, BTC, GMFB, HSD11B2, KPNA4, MISO1, NOC2L, RPS28, SUMO3, THRB, ZNRF3

Column: NIHMS1554664-supplement-Sup_DataSet_4.xlsx-GO_ALS_AB-Unnamed_284
Genes (11): EIF4EBP3, FBXL7, FDXR, MSGN1, NSMCE3, PDE2A, RNF222, SH3BP5L, TRAF6, TYMS, ZGPAT

Column: NIHMS1554664-supplement-Sup_DataSet_4.xlsx-GO_ALS_AB-Unnamed_285
Genes (11): CHP1, CLCF1, DDIT3, FIBIN, FSCB, HSF1, MRPL33, NAGS, NCAPD3, TRAIP, ZNF675

Column: NIHMS1554664-supplement-Sup_DataSet_4.xlsx-GO_ALS_AB-Unnamed_286
Genes (10): ADARB1, DOK7, FOSL1, LRRK2, NR2C2, PARS2, PAX5, POU4F2, PURA, UBE2F

Column: NIHMS1554664-supplement-Sup_DataSet_4.xlsx-GO_ALS_AB-Unnamed_287
Genes (11): AK4, APOD, CHMP6, ENPP1, FDXACB1, FLI1, GBA1, NHLH2, RAD51D, SUPT3H, UBE2G2

Column: NIHMS1554664-supplement-Sup_DataSet_4.xlsx-GO_ALS_AB-Unnamed_288
Genes (11): ACP6, AKR1C3, CLK2, IKZF1, INKA2, PIDD1, POLG2, POU4F1, UBOX5, WDR5, ZNF366

Column: NIHMS1554664-supplement-Sup_DataSet_4.xlsx-GO_ALS_AB-Unnamed_289
Genes (10): BDNF, JUN, KLHL33, POM121, PPP1CC, RIT2, SPRED2, TAF7, TFB2M, TRRAP

Column: NIHMS1554664-supplement-Sup_DataSet_4.xlsx-GO_ALS_AB-Unnamed_290
Genes (10): CENPP, GRB2, HDAC2, HHEX, IPO4, MAIP1, PER1, PRKN, STK39, UBE2N

Column: NIHMS1554664-supplement-Sup_DataSet_4.xlsx-GO_ALS_AB-Unnamed_291
Genes (11): CALR, H2AX, LRRTM3, MRPL12, NEUROG2, NF1, PDHA2, PIWIL2, RAD17, STAP2, UBE2L3

Column: NIHMS1554664-supplement-Sup_DataSet_4.xlsx-GO_ALS_AB-Unnamed_292
Genes (10): CDYL, CTNNBIP1, ERBB4, MTOR, NAXE, RGPD4, SLX4, TH, TOPORS, TRIM69

Column: NIHMS1554664-supplement-Sup_DataSet_4.xlsx-GO_ALS_AB-Unnamed_293
Genes (11): CLK3, INPP5F, KLHDC8B, KPNA5, NRIP1, PARP10, RPL17, SMARCA5, SUCLG1, XRCC6, ZNF335

Column: NIHMS1554664-supplement-Sup_DataSet_4.xlsx-GO_ALS_AB-Unnamed_294
Genes (11): C14orf39, CCIN, HNRNPU, IFT54, LDB1, NDUFA7, PIWIL2, PPM1K, SOCS4, SSTR2, STYX

Column: NIHMS1554664-supplement-Sup_DataSet_4.xlsx-GO_ALS_AB-Unnamed_295
Genes (10): BLM, CTR9, FEZF2, FOXS1, HCLS1, MTHFD2L, OXTR, RACK1, SDAD1, ZNRF1

Column: NIHMS1554664-supplement-Sup_DataSet_4.xlsx-GO_ALS_AB-Unnamed_296
Genes (10): GABPA, HCLS1, IPO9, KLHL32, NMNAT3, PAK2, PAQR7, PHF2, PRMT6, WEE2

Column: NIHMS1554664-supplement-Sup_DataSet_4.xlsx-GO_ALS_AB-Unnamed_297
Genes (10): CEBPA, ETNPPL, H4C16, KDM8, NPM1, PAPPA, SMURF1, TGM2, TMEM102, ZFP91

Column: NIHMS1554664-supplement-Sup_DataSet_4.xlsx-GO_ALS_AB-Unnamed_298
Genes (10): ABCE1, CSKMT, PRKDC, RAP2B, RNF20, RNF220, RNF41, SMG5, SMYD3, UVRAG

Column: NIHMS1554664-supplement-Sup_DataSet_4.xlsx-GO_ALS_AB-Unnamed_299
Genes (10): ATAD2, CAMK1D, GRPEL2, IFNL1, LYN, NHLRC1, NR2F2, RANBP17, RNF212B, SYCP1

Column: NIHMS1554664-supplement-Sup_DataSet_4.xlsx-GO_ALS_AB-Unnamed_300
Genes (9): CHAMP1, ERG, FES, GAS6, KBTBD12, PRIMPOL, SARNP, TRIM16, ZFP36L1

Column: NIHMS1554664-supplement-Sup_DataSet_4.xlsx-GO_ALS_AB-Unnamed_301
Genes (8): CREB3L1, CSF1R, IPO7, KLHL17, SMC5, TERT, TRIM52, UBE2L3

Column: NIHMS1554664-supplement-Sup_DataSet_4.xlsx-GO_ALS_AB-Unnamed_302
Genes (9): EPHB3, GRHL3, KMT2B, PDSS2, RXRA, SMN2, SPOUT1, TRAIP, VHLL

Column: NIHMS1554664-supplement-Sup_DataSet_4.xlsx-GO_ALS_AB-Unnamed_303
Genes (8): AUTS2, DCLRE1A, EPGN, FASTK, PPARA, PRKD1, RNPS1, WDSUB1

Column: NIHMS1554664-supplement-Sup_DataSet_4.xlsx-GO_ALS_AB-Unnamed_304
Genes (8): ALDH7A1, CENPW, ELK4, LCK, MPHOSPH8, NUP62, STING1, WNT7B

Column: NIHMS1554664-supplement-Sup_DataSet_4.xlsx-GO_ALS_AB-Unnamed_305
Genes (8): FAF1, GAS6, MBD5, NCKIPSD, NPM2, PAQR9, PDP1, SIAH1

Column: NIHMS1554664-supplement-Sup_DataSet_4.xlsx-GO_ALS_AB-Unnamed_306
Genes (8): AKR1C3, CHAF1B, DCTN1, EPHA10, NUDT2, PHB2, SIGIRR, TRIM33

Column: NIHMS1554664-supplement-Sup_DataSet_4.xlsx-GO_ALS_AB-Unnamed_307
Genes (8): ANKLE1, EFNA5, ESRRG, FBXL22, FXN, POM121L12, ROR1, ZBTB48

Column: NIHMS1554664-supplement-Sup_DataSet_4.xlsx-GO_ALS_AB-Unnamed_308
Genes (8): AIRE, EIF6, MIB2, PPP1CB, PTCH1, RPUSD4, SOCS3, STRN3

Column: NIHMS1554664-supplement-Sup_DataSet_4.xlsx-GO_ALS_AB-Unnamed_309
Genes (7): ATP5F1C, BOD1L2, HSF1, SAFB, SRC, TNFRSF4, TOPORS

Column: NIHMS1554664-supplement-Sup_DataSet_4.xlsx-GO_ALS_AB-Unnamed_310
Genes (8): CHP1, CRTC2, KANK2, KLHL14, SOCS1, STRADA, TERB1, VDAC2

Column: NIHMS1554664-supplement-Sup_DataSet_4.xlsx-GO_ALS_AB-Unnamed_311
Genes (7): DDRGK1, MARCHF5, PRDX3, PRKDC, PWWP3A, ROR1, USP7

Column: NIHMS1554664-supplement-Sup_DataSet_4.xlsx-GO_ALS_AB-Unnamed_312
Genes (7): FANCA, MRNIP, NCOA6, NF2, PINX1, PMPCA, WWP2

Column: NIHMS1554664-supplement-Sup_DataSet_4.xlsx-GO_ALS_AB-Unnamed_313
Genes (7): BCR, COMMD6, EID3, ISCA2, KLHL9, LRWD1, TAT

Column: NIHMS1554664-supplement-Sup_DataSet_4.xlsx-GO_ALS_AB-Unnamed_314
Genes (7): DEFA1, GPT2, MEIOB, RELN, SMURF1, TEN1, TNFRSF18

Column: NIHMS1554664-supplement-Sup_DataSet_4.xlsx-GO_ALS_AB-Unnamed_315
Genes (7): FGF3, IL1RAP, LBH, NDUFB8, RTEL1, TAL1, UBE2J1

Column: NIHMS1554664-supplement-Sup_DataSet_4.xlsx-GO_ALS_AB-Unnamed_316
Genes (7): CCK, HDAC2, LTN1, NUDT13, PHB2, PMF1-BGLAP, PRKAA2

Column: NIHMS1554664-supplement-Sup_DataSet_4.xlsx-GO_ALS_AB-Unnamed_317
Genes (6): ANXA4, IDH3A, PJA2, RBBP4, RBM14, SEMA4D

Column: NIHMS1554664-supplement-Sup_DataSet_4.xlsx-GO_ALS_AB-Unnamed_318
Genes (6): DEFA3, IFNA2, NFIA, TK2, ZNF675, ZYG11A

Column: NIHMS1554664-supplement-Sup_DataSet_4.xlsx-GO_ALS_AB-Unnamed_319
Genes (6): ACSM1, DEFA1B, IRAK4, REL, RELN, TRIM13

Column: NIHMS1554664-supplement-Sup_DataSet_4.xlsx-GO_ALS_AB-Unnamed_320
Genes (6): ALKAL2, AQP1, CLPX, DDRGK1, NEUROD1, TRIM71

Column: NIHMS1554664-supplement-Sup_DataSet_4.xlsx-GO_ALS_AB-Unnamed_321
Genes (6): CARD11, H3-3A, MRPL16, PTPN1, RNF208, UGT1A1

Column: NIHMS1554664-supplement-Sup_DataSet_4.xlsx-GO_ALS_AB-Unnamed_322
Genes (5): ACSF2, BGLAP, EPHB4, PYGO2, WWP2

Column: NIHMS1554664-supplement-Sup_DataSet_4.xlsx-GO_ALS_AB-Unnamed_323
Genes (6): DNAAF4, EOMES, HDAC2, NTRK1, TRIM59, TRUB2

Column: NIHMS1554664-supplement-Sup_DataSet_4.xlsx-GO_ALS_AB-Unnamed_324
Genes (5): ACAA2, ALKAL1, FABP1, FANK1, UBE2QL1

Column: NIHMS1554664-supplement-Sup_DataSet_4.xlsx-GO_ALS_AB-Unnamed_325
Genes (5): BTBD18, CARD16, ECI1, NKX6-1, ZGPAT

Column: NIHMS1554664-supplement-Sup_DataSet_4.xlsx-GO_ALS_AB-Unnamed_326
Genes (5): HESX1, KBTBD13, SDHAF2, SRC, TRIM13

Column: NIHMS1554664-supplement-Sup_DataSet_4.xlsx-GO_ALS_AB-Unnamed_327
Genes (5): PDGFA, PDHB, PHB2, RNF103, ZC3H12A

Column: NIHMS1554664-supplement-Sup_DataSet_4.xlsx-GO_ALS_AB-Unnamed_328
Genes (5): BAP1, DTYMK, HES5, KLHL41, UBA52

Column: NIHMS1554664-supplement-Sup_DataSet_4.xlsx-GO_ALS_AB-Unnamed_329
Genes (5): GFM1, NTRK1, PBRM1, PEDS1, TLR9

Column: NIHMS1554664-supplement-Sup_DataSet_4.xlsx-GO_ALS_AB-Unnamed_331
Genes (5): CDK1, H2AZ1, INPP5F, NAIP, PYDC2

Column: NIHMS1554664-supplement-Sup_DataSet_4.xlsx-GO_ALS_AB-Unnamed_332
Genes (5): CD3E, INS, MAGEL2, NUDT9, WDR82

Column: NIHMS1554664-supplement-Sup_DataSet_2.xlsx-Disorder-associated_genes-ADHD
Caption: genes (FDR<0.05) was comparable between H-MAGMA and cMAGMA (Extended Data Fig. 1b, Supplementary Data 1–**2**)  Supplementary Data 2 Brain disorder risk genes identified by H-MAGMA
Genes (300): ABHD17C, ABHD5, ABI2, ACTL8, ACVR1C, ADARB1, AKAP6, ALG2, ALPK2, AMIGO3, ANKRD10, ANO10, ARC, ARHGEF7, ARID5B, ARIH2, ARTN, ATE1, ATG16L1, ATP6V0B, ATP9A, ATRNL1, B3GAT2, B4GALNT4, BAK1, BDNF, BMERB1, BMPR2, BRAP, BSN, C1QL4, C2orf72, CACNG4, CADM4, CALN1, CAMKV, CARF, CCDC138, CCDC184, CCDC24, CCDC68, CCDC71, CCZ1B, CD160, CDC20, CDC25A, CDC50B, CELSR3, CEND1, CEP126, CFAP57, CHLSN, CIMIP7, CISD2, CMTR1, COL19A1, COL7A1, CPSF7, CREB5, CRYGN, CSPG5, CUBN, CYC1, CYP2W1, DAG1, DAGLA, DDN, DGKZ, DGLUCY, DHH, DHX30, DMRTA1, DNM1, DPH2, DTD2, DUSP6, EBNA1BP2, ELF3, ELOVL1, ELP6, ERMAP, ERP44, FABP3, FAM110D, FAM135A, FAM13A, FAM186B, FARSB, FBLN7, FBXO25, FBXO4, FBXW7, FHIP1A, FMNL3, FOXH1, FOXP2, GASK1A, GATA2, GATAD2A, GATD1, GDF1, GHR, GINM1, GLRA3, GMPPB, GMPR, GPA33, GPM6A, GRM4, HCN1, HELZ, HERC3, HNRNPK, HOOK2, HYAL1, HYAL3, HYI, ICA1L, IHO1, IMPDH2, INTS1, IP6K1, IP6K2, IP6K3, ITPR3, KAT2B, KCNF1, KCTD16, KDM4A, KIFC2, KMT2D, KMT2E, KRABD1, LAMB2, LRFN2, LRFN5, LRRC10B, LSM6, MAD1L1, MANBA, MBIP, MCRS1, MECOM, MED8, MEF2C, MGST2, MIGA2, MIP, MLIP, MMP24, MOCS1, MON1A, MPL, MROH1, MSLN, MST1, MUC13, MYL3, MYL9, NAA11, NBEAL1, NCKIPSD, NDUFAF3, NFKB1, NHLRC4, NICN1, NKX2-4, NOP58, NR2F1, NWD1, OPRD1, OR2B11, OR5D18, OSBPL11, OTOL1, PAN2, PDE1C, PDE4DIP, PFKL, PGLYRP3, PIDD1, PIK3C3, PKHD1, PKP4, PLXNB1, PMFBP1, PNPLA2, POLG2, POLN, POLR3C, POLR3GL, POU3F2, PPIH, PRDM8, PRKACA, PRKAG1, PRKAR2A, PRPF40B, PRRT1, PSMG3, PTPRF, PUS7, PYURF, QRICH1, RAB20, RAB38, RAB44, RAPGEF4, RASSF7, RBBP4, RBFOX1, RBL1, RBM33, RBM6, RHOA, RHOJ, RMI1, RNF123, RPL8, RPLP2, RUNX1T1, SAMSN1, SCRG1, SDHAF2, SEC23IP, SELENOH, SEMA3F, SGO1, SGPP2, SH3YL1, SHISA5, SIRPB1, SIX3, SLC12A1, SLC24A1, SLC24A3, SLC25A20, SLC25A22, SLC28A3, SLC33A1, SLC35H1, SLC39A4, SLC39A8, SLC6A9, SLC9B1, SLC9B2, SLF1, SNRK, SORCS3, SORT1, SRGAP2, ST3GAL3, STARD9, SYF2, SZT2, TCF12, TFAP2D, TIE1, TIGD2, TIMM13, TM6SF2, TMBIM6, TMEM161B, TMEM184A, TMEM59L, TMEM89, TMIE, TRIM59, TRIQK, TROAP, TSHZ3, TSLIG1, TSPAN32, TTC6, TUSC2, UBE2D3, UBE2E1, UNC5CL, UNC80, UQCC2, UQCRC1, USP10, USP19, USP28, USP4, WDR12, WNT8B, XRN2, YARS1, YIPF5, ZCCHC14, ZCWPW2, ZDHHC5, ZFYVE28, ZNF280D, ZNF385D, ZNF462, ZNF589, ZNF69, ZNF791

Column: NIHMS1554664-supplement-Sup_DataSet_2.xlsx-Disorder-associated_genes-ASD
Caption: genes (FDR<0.05) was comparable between H-MAGMA and cMAGMA (Extended Data Fig. 1b, Supplementary Data 1–**2**)  Supplementary Data 2 Brain disorder risk genes identified by H-MAGMA
Genes (120): AAGAB, ACVR1C, ALS2, ANO10, AP5Z1, ARHGAP27, ARL17A, ARL17B, ARSB, BBS5, BLK, BPTF, C17orf58, C8orf74, CASP8, CCDC148, CCDC43, CCDC71, CFAP45, CIMIP7, CISD2, CRHR1, CUEDC2, DBF4B, DCAF4L1, DDX25, DEFB130A, DEFB4A, DPYD, EFTUD2, EHBP1, ELP2, FAM167A, FBXL2, FHIP1A, FHOD3, FLACC1, FMNL1, FOXP1, FRRS1, FSCN2, GABBR1, GATA4, GFAP, GJC1, HADH, HDAC4, IRF2BPL, ITIH1, KANSL1, KIAA1143, KIF18B, KIRREL3, KMT2E, KPNA2, LIX1, LRFN5, LRRC37A, MAN1C1, MAP4, MAPT, MEIOC, METTL22, MFHAS1, MOCOS, MSRA, MTMR9, NBPF12, NDUFAF3, NEDD4L, NEIL2, NICN1, NLRP5, NOL12, NSF, NUSAP1, OR9Q1, PALMD, PDCD11, PINX1, PKHD1, PKP4, PLCD3, PLEKHM1, POU3F2, PPP1R12A, PPP1R1C, PRR23D1, PRSS55, PTPN7, RASGRP1, RP1L1, SERPINA1, SHC3, SLC35G5, SLC9B1, SMYD3, SOX7, SPCS1, SPPL2C, SRPK2, STH, STRADB, SYF2, TMEM45B, TNKS, TNPO3, TRAK2, TRIM27, TRIM31, TTC6, UBE2D3, UBR3, WDPCP, WFDC1, XKR6, XRN2, ZFAND1, ZNF106, ZNF705B

Column: NIHMS1554664-supplement-Sup_DataSet_2.xlsx-Disorder-associated_genes-BD
Caption: genes (FDR<0.05) was comparable between H-MAGMA and cMAGMA (Extended Data Fig. 1b, Supplementary Data 1–**2**)  Supplementary Data 2 Brain disorder risk genes identified by H-MAGMA
Genes (1294): A1BG, A4GALT, AARS1, ABAT, ABCC3, ABHD14B, ABHD15, ABLIM1, ACAT2, ACD, ACSF3, ACSS2, ACTR1B, ACTR2, ADAM29, ADAMTS13, ADAMTS8, ADAMTSL3, ADAMTSL4, ADAP1, ADAR, ADD3, AGBL3, AGK, AGO1, AGRP, AHCY, AIFM3, AKAP1, AKAP3, AKAP6, AKR1A1, AKR1B15, AKTIP, ALAS1, ALG14, ALKBH1, ALMS1, ALPK3, AMN, ANKHD1-EIF4EBP3, ANKRD18B, ANKRD23, ANKRD36C, ANKRD40, ANKS1B, ANP32A, ANP32B, AP1B1, AP1M2, AP4B1, APBA2, APH1A, APOA2, APOH, AQP1, AQP3, ARB2A, ARFGAP3, ARHGAP15, ARHGAP19, ARID3B, ARK2C, ARL15, ARL3, ARL8B, ARMC7, ARMH4, ARPC3, AS3MT, ASAP2, ASB16, ASH1L, ASH2L, ASIP, ASPDH, ASTL, ASTN2, ATF7IP2, ATG10, ATG16L1, ATP13A1, ATP2B2, ATP4B, ATP5MJ, ATP5PD, ATP6V0D1, ATP6V1G3, ATP8B2, ATP9A, ATXN1L, AZGP1, B3GAT1, BABAM2, BAG4, BAG5, BAHD1, BBS1, BBS7, BBX, BCAS2, BICRA, BIN3, BLOC1S2, BMAL1, BMP6, BMP8A, BMPR1A, BNC1, BOLA1, BOLL, BORCS7, BPGM, BRAF, BRCA2, BRD8, BRMS1, BRMS1L, BSN, BTBD9, BTN1A1, BTN2A1, BTN3A2, C12orf76, C16orf86, C1GALT1, C1orf167, C1orf216, C1orf87, C21orf58, C2orf15, C2orf69, C2orf78, C3orf49, C5orf24, CA14, CACNA1C, CACNA1D, CACNA1I, CACNB2, CALHM4, CAMK1G, CAMP, CAMSAP2, CARM1, CASC3, CATSPER1, CATSPER4, CBFA2T3, CBS, CBX3, CCAR2, CCDC150, CCDC182, CCDC32, CCDC71, CCDC8, CCDC87, CCL24, CCL26, CCS, CD248, CD4, CD47, CDAN1, CDC23, CDC42BPB, CDC42EP2, CDCA2, CDH15, CDH16, CDH3, CDHR1, CDHR3, CDIPT, CDK10, CDK11A, CDK12, CDKL3, CDKN2C, CDYL, CELF3, CENPT, CEP15, CFAP210, CFAP410, CFAP43, CGN, CGNL1, CHD7, CHD8, CHDH, CHMP1A, CHMP2A, CHP1, CILP2, CIMIP6, CIP2A, CLCN6, CLDN20, CLP1, CLRN3, CLTCL1, CMTR2, CNGA3, CNIH2, CNOT1, CNPY3, CNTF, COA8, COG7, COG8, COL11A1, COL18A1, COL6A2, COMP, COPB1, COPS6, COQ5, COX5B, COX6A1, COX7B2, COX8A, CPSF4, CRABP1, CRTC1, CSDE1, CSF3, CSK, CST6, CTCF, CTDP1, CTNNBL1, CTRL, CTSF, CUBN, CUL9, CUTA, CWC22, CYBA, CYP17A1, CYP2R1, CYP46A1, DAG1, DAPK1, DAZAP2, DBF4, DBP, DCBLD1, DCDC2, DCLK3, DCLRE1B, DCST1, DCST2, DCUN1D1, DDHD2, DDN, DDR1, DDX10, DDX19A, DDX27, DDX59, DENND1A, DENND1B, DENND2A, DEPDC1B, DEPDC5, DGKI, DHH, DHX30, DIP2A, DISC1, DISP2, DLEC1, DMRTA1, DMRTA2, DNA2, DNAAF11, DNAH1, DNAJB7, DNAJC4, DNAJC5B, DND1, DNMT1, DNMT3L, DOC2A, DOP1B, DPEP1, DPEP2, DPH7, DPP3, DRAP1, DRC4, DRG1, DUS2, DUSP2, DUSP29, DYNLL1, DZANK1, ECSIT, EDC3, EDC4, EDEM2, EDF1, EEF1A2, EEIG1, EFCAB14, EFHD1, EGR4, EHBP1L1, EHD4, EIF2S2, EIF4A1, EIF4ENIF1, EIF5B, ELAPOR2, ELFN1, ELOVL2, EMC10, ENDOU, ENKD1, ENTREP1, EP300, EPHA7, EPM2AIP1, EPS15, ERCC6, ERICH1, ESCO2, ESRP2, ETF1, EXOC3L4, EXOSC10, EXOSC6, EXTL1, F11, F7, FABP5, FABP9, FADS1, FADS2, FAF1, FAF2, FAHD2B, FAM110D, FAM151B, FAM171A1, FAM178B, FAM216A, FAM53C, FANCA, FANCM, FASTKD1, FBXL20, FBXO47, FBXO5, FCER1G, FCGR1A, FDPS, FEN1, FES, FEV, FHIP2B, FHOD1, FIBP, FKBP3, FKBP8, FLOT1, FMC1-LUC7L2, FNDC5, FOSL2, FRMD8, FRS2, FRYL, FTCD, FTCDNL1, FUT2, FYN, FYRD1, G6PC3, GABRA1, GABRA4, GABRA6, GABRB1, GAL3ST1, GAL3ST3, GALNS, GANC, GAPDH, GARIN6, GATAD2A, GATB, GCKR, GCM1, GCN1, GDF1, GDPD3, GET4, GFOD2, GFRA4, GGA2, GGT7, GIPC2, GIT1, GIT2, GJA4, GLI1, GLI3, GLT8D1, GLTP, GLYATL1, GLYCTK, GMIP, GNL3, GNRH1, GOLGA4, GOLGA6A, GOLGA6L4, GPAT2, GPR149, GPR151, GPR15LG, GPR25, GPR85, GPX6, GRAP, GRAP2, GRIA1, GRIN2A, GRINA, GRM1, GRM2, GRM5, GSDMA, GSDMB, GSDMD, GSDME, GSE1, GSS, GTF3C2, GUCA1C, H1-5, H1-7, H2AC13, H2AC18, H2AC19, H2BC11, H2BC13, H2BC15, H3C13, H4C8, HAPLN4, HAUS2, HCN3, HDAC5, HDAC7, HEBP2, HEMGN, HES5, HEYL, HHIPL2, HID1, HIF3A, HIPK2, HIRIP3, HIVEP3, HLF, HMGN2, HNF4A, HNRNPC, HPR, HROB, HSPD1, HSPE1, HSPE1-MOB4, HYDIN, IFI44L, IFIH1, IFNA6, IFNAR2, IFT57, IFT81, IGFBP4, IGSF9, IL2, IL21, IL34, IL6R, ILF3, INA, INCENP, INO80D, INPP4A, INPP5D, INSYN1, INSYN2B, INTS1, INVS, IQCF1, IQCF3, IQSEC1, IRF3, IRS2, IST1, ISY1, ITCH, ITGA4, ITGAX, ITGB3, ITGB6, ITIH1, ITIH3, ITIH4, JMJD7-PLA2G4B, JOSD2, JPT1, KANSL3, KAT5, KAT6B, KCNA1, KCNB1, KCNC1, KCNG2, KCNJ13, KCNJ4, KCNK18, KCNQ2, KCNS1, KCTD13, KCTD18, KCTD19, KCTD2, KCTD9, KDM3B, KIAA1143, KIAA1755, KIF14, KIF15, KIF21B, KIF22, KIF24, KIF4B, KLC1, KLC2, KLC4, KLF10, KLHL23, KLHL26, KLHL28, KLHL31, KMT2D, KMT2E, KNL1, KPNB1, KRI1, KRR1, LAMTOR4, LAP3, LARP4B, LARS1, LCAT, LETM2, LIMK2, LMBR1, LMBR1L, LMO7, LPAR2, LRFN4, LRP5, LRRC18, LRRC28, LRRC36, LRRC57, LRRC8D, LRRFIP2, LSM1, LSS, LY6E, LYG1, LYG2, LYSMD3, LYSMD4, LYZL1, LZTS1, MACF1, MAD1L1, MAF, MAFK, MAMDC2, MAML3, MAP1LC3A, MAP1S, MAP2, MAP2K1, MAP3K11, MAPK1, MAPK10, MAPKAP1, MARK2, MAST1, MATN4, MAU2, MAVS, MBTD1, MCF2L, MCHR1, MCL1, MCM3AP, MED1, MED17, MED24, METTL17, METTL22, MGAT4A, MGST2, MICALL2, MITD1, MKRN2OS, MLEC, MLH1, MLLT10, MMP24, MOCS3, MPP2, MPV17, MRC1, MRPL11, MRPL30, MRPL49, MRPS33, MRTFA, MRTO4, MSH4, MSI1, MSRA, MTCL2, MTHFR, MTIF2, MTMR11, MTOR, MTSS2, MUC1, MUC3A, MUS81, MUSTN1, MVD, MXI1, MYBL1, MYH15, MYH7B, MYL9, MYO18A, MYO1C, MYO1G, MYOD1, MYOM2, MZF1, NAA40, NAGPA, NAPSA, NARS1, NBPF3, NCAN, NCAPH, NCOA6, NDRG3, NDST3, NDUFA13, NDUFAB1, NDUFB2, NDUFS5, NEDD4, NEDD4L, NEFM, NEIL3, NEK4, NEU2, NEUROD1, NFAT5, NFATC1, NFX1, NGEF, NIP7, NISCH, NKAPL, NLRP1, NLRP14, NMB, NME1, NME2, NMRK1, NMT1, NOB1, NOLC1, NOTCH4, NOXA1, NPAS3, NPAS4, NPIPB11, NPPB, NPTX1, NPTXR, NQO1, NR1H2, NR2E1, NR4A2, NRBP1, NRG2, NSD3, NSF, NSUN4, NT5C, NT5DC2, NUP210L, NUP85, NUSAP1, NUTF2, OASL, OC90, OCIAD2, OCM, OR1M1, OR2B2, OR4B1, OR4X1, OR52B4, OR8S1, OR9I1, ORMDL3, OSBPL2, OSBPL3, OSBPL9, OTOG, OTUB1, P2RX7, PABPC4, PABPN1L, PACS1, PACSIN2, PAIP2B, PAPSS1, PAQR4, PARD6A, PARN, PARP10, PATZ1, PAX5, PAX7, PBRM1, PBX1, PCBP3, PCBP4, PCDHA9, PCID2, PCNT, PDE1C, PDE4D, PDE7A, PDF, PDIK1L, PDLIM5, PDPR, PDZD8, PEAK1, PECR, PELI3, PEX10, PEX16, PFDN1, PGAP1, PGAP3, PGBD1, PHF20L1, PHF23, PHF7, PHLPP2, PHOSPHO2, PI15, PI3, PI4KB, PIEZO1, PIGH, PIGU, PIK3IP1, PIKFYVE, PIN1, PISD, PKHD1, PLA2G15, PLA2G1B, PLA2R1, PLCL1, PLEC, PLEKHA8, PLEKHG7, PLEKHO1, PLET1, PLPBP, PLPP5, PMFBP1, PMM1, PNMA8A, PNPLA7, POC1A, POFUT2, POGZ, POLA2, POLDIP3, POM121L2, POMC, POU3F2, PPARGC1A, PPFIBP1, PPIG, PPM1F, PPM1G, PPM1M, PPP1R13B, PPP1R18, PPP2R1B, PPP2R2B, PPP3CA, PPP5C, PPY, PRDM11, PREX1, PRKAG1, PRKCA, PRKCB, PRKCD, PRMT2, PRMT7, PROCR, PROZ, PRPF3, PRPF38A, PRPF6, PRPH2, PRRG2, PRRT2, PRSS16, PRSS3, PRXL2B, PSD2, PSMA1, PSMB10, PSMB6, PSMD3, PSMG3, PTCRA, PTDSS1, PTH2R, PTPN22, PTPRT, PURA, PUS7, PYCR3, PYY, R3HDML, RAB11FIP5, RAB1B, RAB3IL1, RABGAP1L, RABL2A, RAD50, RAD54L2, RANBP10, RAPGEF3, RAPGEFL1, RBKS, RBL1, RBM14, RBM14-RBM4, RBM27, RBM4, RBM4B, RCE1, RCN2, RCOR2, REEP2, RELA, RELCH, REV1, REV3L, RFT1, RFTN2, RFX5, RGS16, RGS17, RGS4, RHOBTB1, RHOF, RHOV, RIIAD1, RIN1, RINT1, RIPOR1, RNASE1, RNASEH2C, RNASEL, RNF10, RNF185, RNF34, RNF7, RNPEPL1, RORB, RPGRIP1, RPGRIP1L, RPL13, RPL19, RPRD2, RPS3A, RPS6KA2, RPTOR, RRBP1, RRP9, RSAD1, RSPH3, RTN4R, RUFY2, RUNDC3A, RUSC1, RWDD3, S100PBP, SACK1E, SACK1F, SAMD15, SAMD9, SART1, SATB2, SAXO4, SCAF8, SCRN1, SCYL1, SDHAF2, SEC14L3, SEC14L6, SEC23A, SELENBP1, SELENOI, SEMA3G, SEMG1, SEMG2, SENP3, SERHL2, SERPINI1, SETBP1, SETD6, SETDB1, SF3A1, SF3B1, SF3B3, SFMBT1, SFTA2, SFXN2, SFXN5, SGCA, SGSM3, SH3GL3, SH3RF2, SHE, SHH, SIGLECL1, SIK2, SIKE1, SIPA1L3, SIRT4, SKOR1, SLAMF9, SLC10A4, SLC12A4, SLC16A5, SLC17A4, SLC18A2, SLC19A1, SLC22A6, SLC22A7, SLC24A4, SLC25A17, SLC25A39, SLC25A45, SLC27A5, SLC28A1, SLC29A2, SLC30A3, SLC32A1, SLC34A1, SLC37A3, SLC39A14, SLC3A2, SLC44A2, SLC48A1, SLC4A10, SLC4A1AP, SLC60A2, SLC66A2, SLC7A6, SLC7A6OS, SLC8A3, SLC9A5, SLCO4C1, SLPI, SMARCA4, SMIM12, SMKR1, SMPD3, SMURF1, SMYD3, SNAPIN, SNRNP200, SNTB2, SNX10, SNX15, SNX17, SNX19, SNX3, SNX32, SOD2, SOD3, SOX6, SP3, SP4, SPAG4, SPAG9, SPATA20, SPATA2L, SPATA31H1, SPATA33, SPATC1L, SPATS2L, SPCS1, SPDYC, SPINDOC, SPINT1, SPINT4, SPIRE2, SPPL3, SPTBN2, SRI, SRPK2, SSBP2, ST3GAL2, ST8SIA6, STAB1, STAM2, STARD7, STARD9, STAU1, STAU2, STIMATE, STIMATE-MUSTN1, STK4, STXBP4, SUFU, SUGP1, SUMO2, SV2A, SYNE1, SYNJ2, SYT13, SYT4, SYTL2, TACC1, TACR2, TAF1A, TAF4, TAFA2, TAMM41, TANGO6, TANK, TAOK2, TAPBP, TARS2, TAX1BP1, TBC1D21, TBL1XR1, TCAIM, TCF12, TCF24, TCF25, TCN2, TDRD1, TFAM, TFAP2D, TFAP2E, TFB1M, TFDP2, TGM4, TGM7, TGOLN2, THAP11, THBS3, THBS4, THOC7, THRA, TIMM9, TLCD4, TLCD4-RWDD3, TLDC2, TLR3, TLR9, TM6SF1, TM6SF2, TMED10, TMED4, TMEM114, TMEM120B, TMEM127, TMEM140, TMEM151A, TMEM161A, TMEM178B, TMEM219, TMEM233, TMEM258, TMEM42, TMEM59L, TMEM62, TMEM87A, TMUB2, TNN, TNRC6B, TNS4, TOP3B, TOPAZ1, TP53I13, TP53INP2, TPM3, TPSAB1, TPSG1, TRAF3IP3, TRANK1, TRIM24, TRIM27, TRIM28, TRIM43, TRIM63, TRIM77, TRPC3, TRPC4AP, TRRAP, TSC2, TSEN2, TSG101, TSGA10, TSLIG3B, TSNARE1, TSNAXIP1, TSPYL4, TSSK6, TTBK2, TTC14, TTC23, TTC34, TTI1, TUBA1A, TUBA1B, TUBB1, TUBB3, TUT4, TWF2, TXNDC15, TXNDC9, TYR, U2AF1, UBAC1, UBASH3B, UBE2B, UBE2E3, UBE2J1, UBE2M, UBE2Q1, UBE2R2, UBR1, UBR2, UBTF, UBXN2B, UNC5D, UPB1, UQCC5, UQCR10, UQCRH, USP24, UTP18, UTP4, VAC14, VDAC1, VIPR1, VIPR2, VPS39, VPS45, VPS9D1, VWA3B, VWC2, VWDE, WBP1L, WDR47, WDR73, WDR77, WDR82, WFDC12, WFDC2, WFDC5, WFDC8, WNT8A, WRAP53, WTAP, XPNPEP1, XRCC3, XYLT2, YEATS2, YEATS4, YIF1A, YIPF4, YJEFN3, YPEL1, YPEL4, YWHAE, ZBTB16, ZBTB45, ZBTB7B, ZBTB9, ZC3H3, ZCCHC10, ZDHHC24, ZDHHC5, ZDHHC6, ZFAND1, ZFAND3, ZFP64, ZFP90, ZFYVE16, ZFYVE21, ZKSCAN3, ZKSCAN4, ZKSCAN5, ZKSCAN7, ZKSCAN8, ZMYM1, ZMYM4, ZMYM6, ZMYND11, ZNF101, ZNF106, ZNF107, ZNF117, ZNF132, ZNF136, ZNF138, ZNF14, ZNF165, ZNF197, ZNF273, ZNF276, ZNF280D, ZNF311, ZNF324B, ZNF341, ZNF365, ZNF397, ZNF445, ZNF446, ZNF462, ZNF480, ZNF501, ZNF506, ZNF512B, ZNF584, ZNF592, ZNF596, ZNF644, ZNF660, ZNF687, ZNF696, ZNF7, ZNF770, ZNF778, ZNF821, ZNF835, ZNF837, ZNF852, ZNF92, ZNF93, ZNFX1, ZNG1B, ZP4, ZPBP2, ZSCAN16, ZSCAN2, ZSCAN22, ZSCAN23, ZSCAN31, ZSCAN9, ZSWIM6
